Paper: PMC4070519
Gene lists read by software from the paper's tables and supplementary files (Rummagene). Names were converted to human gene symbols, whatever the organism studied; row order is not kept.

Column: v1.xml-Table_1-Cell_adhesion
Genes (5): CDH26, CHL1, CLDN10, CTNNAL1, DSG1

Column: v1.xml-Table_1-Epithelial_related
Genes (5): CRISP3, FLG, MUC4, SPINK7, UPK1A

Column: v1.xml-Table_1-Inflammation_process
Genes (5): ALOX15, ARG1, JCHAIN, MMP12, TNFAIP6

Column: v1.xml-Table_1-Remodeling
Genes (5): ACTG2, COL8A2, CTSC, KRT23, POSTN

Column: v1.xml-Table_1-Chemokine_Cytokine
Genes (5): CCL26, CXCL1, IL13, IL4, IL5
